Paper: PMC10914721
Gene lists read by software from the paper's tables and supplementary files (Rummagene). Names were converted to human gene symbols, whatever the organism studied; row order is not kept.

Column: 41598_2024_53294_MOESM6_ESM.xlsx-TableS1-Name
Genes (8): C3 C2 DLX4 C6 C4A BIK C5 C7
